Paper: PMC2913528
Source: Rummagene, which extracts columns of genes from supplementary tables. Genes are given as human symbols even where the study used another organism, and not in the table's order.

Column: IJE2010-205357.nxml--Transporter
Caption: the available information about the expression of sugar transporters in different types of cancer (**Table 2**)  Sugar transporters and their expression in cancerSGLT transportersSGLT1SGLT2Class I GLUT transportersGLUT1GLUT2GLUT3GLUT4GLUT14Class II GLUT transportersGLUT5GLUT7GLUT9GLUT11Class III GLUT transportersGLUT6GLUT8GLUT10GLUT12HMIT
Genes (13): SLC2A1 SLC2A4 SLC2A14 SLC5A2 SLC5A1 SLC2A3 SLC2A11 SLC2A7 SLC2A2 SLC2A5 SLC2A12 SLC2A6 SLC2A13
